Gene lists read by software from the paper's tables and supplementary files (Rummagene). Names were converted to human gene symbols, whatever the organism studied; row order is not kept.

Genes (552): AAK1 ABRACL ACBD3 ACP5 ACSF2 ADAM19 ADAM28 ADCY3 ADD3 ADGRG5 AFF3 AIF1 AIM2 AIRIM ALDH18A1 ALKBH2 AMFR ANK1 ANKAR ANXA1 ANXA4 AP1S3 APLP2 APOLD1 ARHGAP17 ARHGAP24 ARL11 ARL17B ARL4D ARPC5L ARRB2 ATAD3B ATF7IP ATM ATP5F1E ATP6V1G1 ATP8A1 B4GALT1 BACE2 BAIAP3 BANK1 BASP1 BATF BCAR3 BCAS4 BCAT2 BCL11A BCL2L10 BCLAF1 BHLHE41 BID BLCAP BLK BLVRB BNIPL BORCS8 BRI3 BTBD2 BTK BTLA C1orf162 CALCOCO1 CALM1 CAMK1D CAPG CARD11 CASP1 CASZ1 CBX7 CCAR2 CCDC106 CCDC137 CCDC141 CCDC50 CCDC78 CCR6 CCT3 CD180 CD19 CD2 CD22 CD24 CD302 CD37 CD3E CD3G CD4 CD40 CD52 CD53 CD72 CD74 CD79A CD79B CD82 CDC123 CDCA7L CDK14 CEBPD CELSR1 CENPH CENPQ CERS4 CFD CHD7 CIAO2A CIITA CISD2 CKLF CLASRP CLEC12A CLEC2B CLEC7A CNFN CNPPD1 CNR2 CNTNAP3B COBLL1 COCH CORO2A CPNE5 CPVL CRACR2A CRACR2B CREB3L4 CRNKL1 CSDE1 CST3 CSTA CSTB CXXC5 CYB561A3 CYSLTR1 DAPK2 DAPP1 DCAF16 DDX11 DDX42 DENND10 DGKD DNAH8 DOHH DOK2 DOK7 DPF3 DPH2 DUS2 DUS4L DUSP22 DUSP6 E2F5 EBF1 EFHC1 EFHD2 EHD1 EIF1 EIF4A1 ELOA EML5 ENO1 EOLA1 EP400 EPB41L4A ERCC8 ESAM ETV7 EYA2 EZR FAABTP FAM114A2 FAM131A FAM3C FANCG FBRSL1 FCER1G FCER2 FCGR2B FCGRT FCMR FCRL1 FCRL2 FCRL3 FCRL5 FCRLA FKTN FUT7 FXYD1 FYB1 FYN GABARAPL2 GALNTL6 GAPDH GAPT GIMAP1 GIMAP4 GIMAP5 GIMAP7 GNG7 GOLGA8B GPR18 GRAMD1C GTPBP1 H2AC17 HCST HDAC1 HHEX HIP1R HIRA HLA-DMA HLA-DMB HLA-DOA HLA-DOB HLA-DPA1 HLA-DPB1 HLA-DQA1 HLA-DQA2 HLA-DQB1 HLA-DRA HLA-DRB1 HLA-DRB5 HMBOX1 HSH2D HVCN1 IARS1 ID2 ID3 IFNLR1 IFT57 IKZF3 IL32 IL7 IL7R INKA1 IPO4 IQGAP2 IRF8 ITGB2 ITGB7 ITM2B ITM2C ITPR1 IVD JAML JCHAIN KCNJ14 KCNN4 KHDRBS2 KIF3B KLHL5 KNL1 LAPTM5 LARGE1 LAT2 LAX1 LBH LCK LCN8 LCP1 LDHB LEPROTL1 LGALS3 LIN7C LRRC37A2 LSM14A LSM3 LYPLAL1 LYSET MACROD2 MAGEF1 MAPKAP1 MCOLN2 MED27 MEF2C METTL8 MFAP1 MFSD8 MICAL3 MOXD1 MRI1 MRPS25 MRS2 MS4A1 MS4A6A MT-ATP6 MT-CO2 MT-CO3 MT-CYB MT-ND3 MT-ND4 MT-ND4L MTERF1 MTERF4 MTPN MTSS1 MUS81 MVK MYCBP2 MYL6 MYLIP MZB1 NAT10 NCOA7 NCOR2 NDFIP1 NDUFB1 NEK8 NFATC2 NFIX NFKBID NFYC NHLRC3 NIBAN3 NOL10 NOL11 NT5C NT5E NUAK2 NUP214 NUP88 ODC1 ORAI2 OSBPL10 OSTC P2RX5 P2RY10 PABPC1L PALM2AKAP2 PARM1 PARP1 PARP15 PAX5 PCDH9 PCSK7 PDLIM1 PECAM1 PFKP PFN1 PHOSPHO2 PIF1 PIKFYVE PIP4P1 PKIG PLAAT4 PLAC8 PLAG1 PLEK PLEKHF2 PLEKHG2 PLEKHG7 PLPP5 PLXNA3 PMEPA1 PNKD PNMA5 PNOC POLH POU2AF1 POU2F2 PPDPF PPIA PPM1K PPP1R14A PPP1R3F PPP2R5B PPP6C PRDX6 PRKCE PSMC4 PTPN6 PTPN9 PXK PYCR3 QRSL1 RAB14 RAB29 RABEP1 RALGPS2 RASGRP3 RASSF7 RBM15B REXO4 RGS10 RNF113A RNF130 RNF170 RPL23A RPL37 RPL37A RPS24 RPS29 RPS6 RPS8 RPSA RRAS2 RTN4 RUBCNL S100A10 S100A11 S100A4 S100A6 SAMHD1 SAPCD1 SARAF SASS6 SAV1 SCIMP SCPEP1 SCRN1 SCX SEC62 SEL1L3 SEMA4B SERPINA1 SESN2 SETBP1 SFMBT1 SFT2D3 SGPP1 SH2B2 SH3BGRL3 SH3BP5 SHCBP1 SHISA8 SIGLEC6 SIPA1L3 SLA SLC12A2 SLC16A4 SLC17A9 SLC25A29 SLC29A1 SLC38A1 SLC9A7 SLFN5 SMAGP SMC6 SMUG1 SNX2 SNX22 SNX8 SOCS7 SOWAHD SOX5 SPAG1 SPHK2 SPIB SPN SREBF2 SRGN SRPK2 SSPN ST13 ST6GAL1 STAP1 STPG1 STRBP STX7 SWAP70 SYNPO SYPL1 SYVN1 TBX21 TCEA1 TCF12 TCF3 TCF4 TEPSIN TERF2 TEX9 TFEB TIFA TIMP1 TLE1 TLR10 TLR9 TM2D1 TM9SF2 TMEM134 TMEM14A TMEM156 TMEM248 TMEM260 TMEM53 TMEM60 TMX3 TNFRSF13B TNFRSF13C TNFRSF17 TNIP1 TOB2 TOX TOX2 TPD52 TPI1 TRAF3 TRAF4 TSPAN13 TSPAN3 TSPAN33 TSPO TTC21A TTC27 TTC9 TTI1 TYROBP UBE2E2 UCP2 UGCG UPP1 USP21 USP24 USP39 UTP20 UVRAG VAV3 VEGFB VIM VPREB3 WASF2 WDFY4 WDR19 WDR36 WEE1 YBEY ZBP1 ZBTB20 ZBTB32 ZBTB38 ZC3H12D ZCCHC7 ZDHHC21 ZDHHC4 ZFP36L2 ZNF148 ZNF154 ZNF283 ZNF296 ZNF326 ZNF439 ZNF506 ZNF514 ZNF528 ZNF532 ZNF568 ZNF605 ZNF619 ZNF736 ZNF740 ZNF84 ZNF860 ZNHIT6 ZSCAN30
Column: pnas.2221007120.sd06.xlsx-exhausted_B_cells-Unnamed_0
Caption: Dataset S06 (XLSX)  Click here for additional data file

Genes (2225): AAK1 AATF ABCB9 ABHD17A ABHD5 ABI1 ABI3 ABLIM1 ABRACL ABTB1 ACAA1 ACAD9 ACAP1 ACAP2 ACBD3 ACSL1 ACTB ACTG1 ACTN1 ACTN4 ACTR2 ACTR3 ACY3 ADA ADAM10 ADAM28 ADAM8 ADAP1 ADCY7 ADD3 ADGRE2 ADGRE5 ADISSP ADK ADSS2 AGO2 AGO4 AGTPBP1 AGTRAP AHCY AHNAK AHR AIDA AIF1 AIMP1 AKAP13 AKAP19 AKAP7 AKAP9 AKNA AKR1A1 AKT1 AKT3 ALDH2 ALDH3B1 ALG2 ALG5 ALG9 ALKBH7 ALOX5 ALOX5AP AMD1 ANAPC16 ANKRD11 ANKRD12 ANKRD13D ANKRD16 ANKRD37 ANKRD44 ANKRD49 ANO6 ANPEP ANXA1 ANXA11 ANXA2 ANXA2R ANXA4 ANXA5 AOAH AP1AR AP1G2 AP1S2 AP2A1 AP2S1 AP3D1 AP5B1 APAF1 APBB1IP APEX1 APLP2 APMAP APOBEC3A APOBR APP APPL1 AQP3 ARAP1 ARAP2 ARB2A ARF4 ARF5 ARF6 ARFGAP3 ARFGEF1 ARFGEF2 ARGLU1 ARHGAP15 ARHGAP17 ARHGAP25 ARHGAP26 ARHGAP30 ARHGAP4 ARHGAP45 ARHGAP9 ARHGDIB ARHGEF1 ARHGEF3 ARID1B ARID4A ARID4B ARL1 ARL2 ARL3 ARL4C ARL6IP5 ARMCX3 ARMH1 ARPC1B ARPC3 ARPC4 ARPC5 ARRB1 ARRB2 ARRDC1 ARRDC2 ASAH1 ASAP1 ASB3 ASCL2 ASGR1 ASH1L ATAD2B ATAD3A ATF7IP ATG16L2 ATG7 ATM ATOSB ATP11A ATP1A1 ATP2A2 ATP2A3 ATP2B1 ATP2B4 ATP5F1A ATP5F1E ATP5MC1 ATP5MC2 ATP5MJ ATP5MK ATP5PD ATP5PF ATP6AP2 ATP6V0C ATP6V0E1 ATP6V0E2 ATP6V1B2 ATP6V1G1 ATRX ATXN3 ATXN7 B4GALT1 B4GALT3 B9D1 BACC1 BACH1 BAK1 BASP1 BAX BAZ1A BAZ2B BBLN BBX BCAP29 BCKDK BCL11B BCL2A1 BCL2L12 BCL6 BCL7C BCL9L BCLAF1 BDP1 BEX4 BICD2 BID BIN1 BIN2 BLM BLNK BLOC1S1 BLTP1 BLVRB BMAL1 BMP2K BNIP3L BOLA3 BORCS7 BPTF BRD10 BRD2 BRD3 BRD4 BRI3 BROX BSCL2 BST1 BTF3 BTG1 BTG2 BTK BTN3A2 BZW1 C11orf21 C11orf58 C12orf57 C12orf75 C18orf32 C1orf162 C1orf56 C3AR1 C5AR1 C5orf63 C9orf72 C9orf78 CA5B CACUL1 CADM1 CALHM2 CALHM6 CALM1 CALM2 CALR CALU CAMK1 CAMK2D CAMK4 CAMKK2 CAMLG CAP1 CAPG CAPNS1 CAPRIN1 CAPZA1 CAPZA2 CAPZB CARD16 CARD19 CARD8 CASP1 CASP3 CASP4 CASP8 CASP8AP2 CAST CAT CAV1 CBLB CBX3 CBX5 CBX6 CCDC107 CCDC167 CCDC174 CCDC50 CCDC88A CCDC91 CCL5 CCNC CCND3 CCNDBP1 CCNI CCNL1 CCNL2 CCNY CCR1 CCR7 CCSER2 CD14 CD163 CD180 CD1D CD2 CD226 CD247 CD27 CD28 CD2BP2 CD300A CD300E CD302 CD33 CD36 CD37 CD38 CD3D CD3E CD3G CD4 CD40LG CD44 CD46 CD47 CD48 CD52 CD53 CD55 CD58 CD59 CD6 CD68 CD69 CD7 CD79A CD79B CD81 CD84 CD93 CD96 CD99 CDA CDC14A CDC40 CDC42 CDC42EP3 CDC42SE1 CDC42SE2 CDK12 CDK13 CDK14 CDK19 CDK2AP1 CDK5RAP2 CDKN1B CDKN1C CDKN2AIP CDKN2D CEBPA CEBPB CEBPD CEBPZOS CELF1 CELF2 CEMIP2 CEP350 CERT1 CFAP36 CFAP410 CFD CFDP1 CFL1 CFP CGGBP1 CHAC2 CHCHD2 CHD1 CHD2 CHD3 CHD4 CHD6 CHID1 CHMP2B CHP1 CHPF CHST12 CHST2 CHURC1 CIB1 CIITA CIRBP CISD2 CISD3 CISH CKLF CKS2 CLEC12A CLEC2B CLEC4A CLEC4E CLEC7A CLIC4 CLIP4 CLN3 CLNS1A CLPTM1L CLTA CLTB CMIP CMPK1 CMTM3 CMTM6 CNBP CNKSR1 CNN2 CNOT2 CNOT6L CNOT7 CNPPD1 CNPY3 CNTRL COBLL1 COLGALT1 COMMD6 COMT COPB2 COPE COPS9 COPZ1 COQ4 CORO1A CORO1B CORO1C COTL1 COX14 COX19 COX4I1 COX5A COX5B COX7A2L COX7C CPEB4 CPNE1 CPNE5 CPPED1 CPQ CPVL CR1 CRBN CREB3L2 CREB5 CREBBP CREBL2 CREBRF CREG1 CRELD2 CRIP1 CRLF3 CRTAP CRYBG1 CRYBG3 CSDE1 CSF1R CSF2RA CSF3R CSGALNACT2 CSK CSNK1A1 CSNK1D CSNK1E CSNK1G2 CST3 CST7 CSTA CSTB CTBP2 CTDSP1 CTDSP2 CTNNA1 CTNNAL1 CTNNB1 CTSA CTSB CTSC CTSD CTSH CTSL CTSS CTSW CTSZ CUX1 CX3CR1 CXCL16 CXCR4 CXXC5 CXorf38 CYB5R4 CYBB CYFIP1 CYLD CYP1B1 CYP27A1 CYP51A1 CYRIB CYTH1 CYTIP DAD1 DARS1 DAZAP2 DBNDD2 DBNL DBP DCK DCP2 DCPS DCUN1D5 DDX17 DDX18 DDX21 DDX24 DDX39B DDX3X DDX5 DDX6 DDX60L DEF8 DEK DENND10 DENND2D DENND5A DENND5B DENND6A DENND6B DERL1 DERL2 DERL3 DESI1 DGKA DGKZ DHDDS DHFR DHRS4L2 DHRS7 DIAPH1 DIAPH2 DICER1 DIP2A DIPK2A DMXL2 DNAJA1 DNAJB1 DNAJB11 DNAJB14 DNAJB6 DNAJC1 DNAJC10 DNAJC13 DNAJC3 DNAJC8 DNPH1 DNTTIP2 DOCK11 DOCK2 DOCK5 DOCK8 DOK2 DPEP2 DPP7 DPYD DPYSL2 DSE DTX3L DUSP1 DUSP23 DUSP6 DYNC1H1 DYNC1I2 DYNLT1 DYNLT3 DYRK2 EAF2 EAPP EBP EDEM1 EDEM2 EEF1A1 EEF1D EEIG2 EFHC1 EFHD2 EGLN2 EHBP1L1 EIF1 EIF1B EIF2S3 EIF3D EIF3E EIF3F EIF3G EIF3H EIF3K EIF3L EIF4A2 EIF4E3 EIF4G2 EIF4H ELF1 ELF2 ELL2 ELOB ELOVL1 ELOVL5 EMB EMC9 EMILIN2 EML4 EMP3 EP300 EPB41 EPB41L3 EPC1 EPRS1 ERBIN ERG28 ERICH1 ERLEC1 ESD ETHE1 ETS1 ETS2 EVI2A EVI2B EVL EXOC1 EXOSC4 F13A1 FAABTP FAAP20 FABP5 FAIM FAM107B FAM110A FAM111A FAM120A FAM133B FAM204A FAM3C FAM50A FAM53B FAR1 FAU FBH1 FBP1 FBXL5 FBXL6 FCER1G FCGR1A FCGR2A FCGR3A FCGRT FCHO2 FCHSD2 FCN1 FCRL5 FDPS FEN1 FERMT3 FES FEZ2 FGD3 FGD4 FGL2 FGR FH FHL3 FKBP11 FKBP15 FKBP2 FKBP5 FKBP8 FLII FLNA FLOT2 FLT3LG FMNL1 FN3KRP FNBP1 FNBP4 FNDC3B FNTA FOS FOSL2 FOXK2 FOXN2 FOXO3 FOXP1 FPR1 FRAT1 FRAT2 FRG1 FRMD4B FRY FRYL FTH1 FTL FTSJ1 FUS FUT8 FXYD5 FYB1 FYN GAA GABARAP GABARAPL2 GADD45A GADD45B GAK GAPDH GAPT GAS7 GASK1B GATA3 GBP1 GBP2 GBP4 GCA GCH1 GCSH GDI2 GEMIN7 GFPT1 GGH GIMAP1 GIMAP2 GIMAP4 GIMAP5 GIMAP6 GIMAP7 GIMAP8 GLB1 GLCCI1 GLG1 GLIPR1 GLIPR2 GLUD1 GLUL GMFG GMIP GMNN GMPPA GMPPB GNAI2 GNAI3 GNAQ GNAS GNB2 GNB4 GNG10 GNG2 GNG7 GNL3 GNPNAT1 GNPTAB GNS GOLGA7 GON4L GORASP2 GOSR2 GPBAR1 GPBP1 GPR183 GPR65 GPSM3 GPX4 GRAP2 GRINA GRK2 GRK3 GRN GSAP GSN GSTK1 GSTO1 GSTZ1 GTF2A2 GZMA GZMK GZMM H1-10 H1-2 H1-4 H1-5 H3-3A H3-3B HACD4 HAVCR2 HCK HCLS1 HCST HDAC1 HDLBP HEBP1 HEBP2 HELLS HERC1 HERC4 HERPUD1 HEXIM1 HGSNAT HHEX HIF1A HIGD2A HIPK1 HIPK2 HIPK3 HK1 HK3 HLA-C HLA-DMB HLA-DPB1 HLA-DQA1 HLA-DRA HLA-E HLA-F HM13 HMGB3 HMGXB4 HMMR HMOX1 HNMT HNRNPA0 HNRNPA1 HNRNPA2B1 HNRNPC HNRNPDL HNRNPF HNRNPH1 HNRNPH3 HNRNPK HNRNPM HOOK3 HOPX HP1BP3 HPCAL1 HRH2 HSD17B11 HSD17B8 HSH2D HSP90B1 HSPA1A HSPA5 HSPA6 HSPA8 HSPB1 HSPBAP1 HTATIP2 HYI HYOU1 IARS1 ICAM3 ID2 ID3 IDH2 IER2 IER3 IER5 IER5L IFI16 IFI27L1 IFI44 IFI44L IFIT2 IFITM1 IFITM2 IFITM3 IFNGR1 IFNGR2 IFT25 IGBP1 IGF1 IGF2R IGFBP7 IGSF6 IK IKZF1 IL10RA IL13RA1 IL17RA IL18 IL27RA IL32 IL4R IL7R ILK IMPA2 IMPDH1 ING5 INPP4B INPP5D INPPL1 INTS3 IPCEF1 IPMK IQCB1 IQGAP1 IQGAP2 IQSEC1 IRAK3 IRF2BP2 IRF4 IRF8 IRS2 ISG20 ISOC2 ITGA4 ITGA5 ITGAL ITGAM ITGAX ITGB1 ITGB2 ITGB7 ITK ITM2B ITM2C ITPK1 ITPKB ITPRID2 ITSN2 IVNS1ABP JAK1 JAK2 JAK3 JAML JCHAIN JMJD1C JMJD4 JSRP1 JUNB JUND KANSL1 KAT6A KAT8 KCNE3 KCNN4 KCNQ1 KCTD12 KDELR2 KDM1B KDM5A KDM7A KIAA0040 KIAA0513 KIAA0930 KIDINS220 KIF13B KIF2A KIF5B KLF13 KLF2 KLF3 KLF4 KLF6 KLHL14 KLRB1 KLRG1 KMT2C KMT2E KPNA2 KPNA4 KRAS KTN1 KYNU L3MBTL3 LACTB LAIR1 LAIR2 LAMP1 LAMTOR1 LAMTOR4 LAMTOR5 LAP3 LAPTM4A LAPTM5 LAT LBH LBR LCK LCOR LCP1 LCP2 LDHB LEF1 LEPROTL1 LFNG LGALS2 LGALS3 LGALS9 LILRA1 LILRA2 LILRA5 LILRB1 LILRB2 LILRB3 LIMD2 LIME1 LIMS1 LIPA LITAF LMAN1 LMAN2 LMO2 LNPEP LPAR6 LPCAT2 LPGAT1 LPIN2 LPP LRP1 LRPPRC LRRC25 LRRC59 LRRFIP1 LRRK1 LRRK2 LSM14A LSM8 LSP1 LST1 LTA4H LTB LTBR LUC7L3 LUZP1 LY6E LY86 LYAR LYL1 LYN LYRM4 LYSMD2 LYST LYZ M6PR MACF1 MACROH2A1 MAF MAF1 MAFB MAGOHB MAL MAML2 MAN1A1 MANBA MANF MAP1LC3B MAP2K1 MAP2K3 MAP3K1 MAP3K2 MAP3K3 MAP3K5 MAP3K8 MAP4K4 MAP7D1 MAPK1 MAPK14 MAPKAPK3 MAPRE2 MARCKSL1 MARK2 MATK MAX MAZ MBNL1 MBOAT1 MBOAT7 MBP MCEE MCFD2 MCRIP1 MCTP1 MCTS1 MCUB MCUR1 MDM4 MEAF6 MECP2 MED10 MED15 MED28 MED4 MED8 MEF2C MEFV MEGF9 MEI1 MESD MESP1 METRNL METTL1 METTL9 MFNG MGAT4A MGLL MGST1 MGST2 MGST3 MICAL2 MICOS13 MID1IP1 MIDN MIER1 MIF MIMS2 MIS18BP1 MKI67 MKLN1 MKNK2 MLEC MNDA MOB1A MOB1B MOB2 MOB3A MORC3 MORF4L1 MORF4L2 MPC2 MPEG1 MPG MPHOSPH8 MPP1 MRFAP1 MRPL33 MRPL40 MRPL55 MRPS14 MRPS15 MS4A6A MS4A7 MSL1 MSL3 MSN MSRB1 MT-ATP6 MT-ATP8 MT-CO1 MT-CO2 MT-CO3 MT-CYB MT-ND1 MT-ND2 MT-ND3 MT-ND4 MT-ND4L MT-ND5 MT2A MTCH1 MTDH MTHFS MTIF2 MTLN MTPN MTSS1 MTX2 MX2 MXD1 MXI1 MYADM MYBL1 MYBL2 MYC MYD88 MYDGF MYH9 MYL12A MYL12B MYL6B MYO1D MYO1F MYO1G MYO9B MYOF MZB1 N4BP2L2 NAAA NACA NACC2 NAGK NAIP NANS NAP1L1 NAPRT NARS1 NBDY NBEAL2 NBPF14 NBPF19 NCF2 NCKAP1L NCOA3 NCOA4 NCOR1 NCOR2 NDFIP1 NDRG1 NDUFA3 NDUFA8 NDUFB1 NDUFV2 NECAP2 NEMF NFAM1 NFATC3 NFE2 NFE2L2 NFIA NFIC NFKBIA NFKBIZ NHSL2 NICOL1 NIN NINJ1 NIPBL NKG7 NKTR NLRP1 NME1 NME2 NME3 NMI NOP2 NOP53 NOPCHAP1 NOSIP NOTCH2 NPAT NPC2 NPEPPS NPL NQO2 NR1H2 NR3C1 NRG1 NRGN NRIP1 NRROS NSA2 NSD1 NSD2 NSD3 NSL1 NT5DC2 NTHL1 NTMT1 NUB1 NUCB2 NUCKS1 NUDT1 NUDT16 NUDT22 NUDT3 NUFIP2 NUMB NUP214 NUSAP1 NXF1 OAZ1 OCIAD1 ODC1 OFD1 OGA OGFRL1 ORAI1 ORAI2 ORMDL1 OSBPL11 OSBPL8 OSCAR OSTC OSTF1 OSTM1 OTUB1 OTULINL OXCT1 OXNAD1 P2RX5 P2RX7 P2RY13 P4HB PABPC1 PACS1 PAFAH1B1 PAG1 PAICS PAIP2 PAK1 PAK2 PALM2AKAP2 PARP1 PARP14 PARP8 PARP9 PARVG PAXX PBXIP1 PCBP1 PCBP2 PCLAF PCM1 PCMT1 PCSK7 PDCD10 PDCD2L PDCD6IP PDE3B PDIA4 PDIA6 PDK1 PDK4 PDLIM1 PDLIM2 PDXK PEBP1 PECAM1 PER1 PET100 PFDN5 PFN1 PGD PGGHG PGLS PGM3 PGRMC2 PHACTR2 PHAX PHB2 PHF11 PHF19 PHF20 PHF20L1 PHF3 PHF5A PICALM PIGK PIK3AP1 PIK3CD PIK3IP1 PIK3R1 PILRA PIM2 PIP4K2A PITPNC1 PJA2 PKHD1L1 PKN1 PKN2 PLAAT2 PLAAT4 PLAC8 PLAUR PLBD1 PLCB1 PLCB2 PLCG2 PLCL2 PLEC PLEK PLEKHA1 PLEKHB2 PLEKHM1 PLEKHO1 PLIN2 PLP2 PLPP5 PLSCR1 PLSCR3 PLXDC2 PLXNC1 PLXND1 PNISR PNN PNOC PNPLA2 PNRC1 PNRC2 POLD3 POLE4 POLR1D POLR2B POLR2J3 POU2AF1 POU2F2 PPAT PPCDC PPCS PPDPF PPIB PPM1F PPM1K PPM1M PPP1CA PPP1CB PPP1R10 PPP1R12A PPP1R18 PPP2R5C PPP4C PPP4R3A PPP6R2 PPT1 PRAM1 PRDX1 PRDX4 PRDX5 PRELID3B PREX1 PRF1 PRKAA1 PRKACA PRKAG2 PRKAR1A PRKCA PRKCB PRKCH PRKD2 PRKDC PRKX PRMT1 PRMT2 PRNP PRP4K PRPF38B PRPF40A PRPF6 PRPF8 PRR13 PRRC2C PSAP PSAT1 PSEN1 PSIP1 PSMC2 PSME1 PSME2 PSMG2 PSTPIP1 PSTPIP2 PTAFR PTBP1 PTBP3 PTEN PTGER2 PTGER4 PTGES3 PTMA PTP4A2 PTPN12 PTPN18 PTPN2 PTPN4 PTPN6 PTPRC PTPRE PTPRJ PTTG1 PTTG1IP PXN PYCARD PYCR1 PYGL PYHIN1 PYURF QKI QPCT QSOX1 R3HDM2 RAB10 RAB11FIP1 RAB14 RAB1B RAB27A RAB2A RAB30 RAB31 RAB32 RAB3D RAB7A RAB8B RABAC1 RAC1 RACK1 RAD17 RALGPS2 RAP1A RAP1B RAP2B RAPGEF6 RARA RASA3 RASGRP2 RASGRP3 RASSF1 RASSF2 RASSF3 RASSF4 RASSF5 RASSF7 RBBP8 RBCK1 RBL2 RBM22 RBM25 RBM3 RBM39 RBM4 RBM5 RBMS1 RBMX RBP7 RBPJ RCAN3 RCBTB2 RCSD1 REL RELT RESF1 REV1 REX1BD REXO2 RFLNB RGS10 RGS14 RGS18 RGS19 RGS2 RHOB RHOC RHOG RHOT1 RHOT2 RICTOR RIGI RILPL2 RIN2 RIN3 RIOK3 RIPOR2 RIT1 RNASE6 RNASEH1 RNASEH2B RNASEK RNASET2 RNF125 RNF13 RNF130 RNF141 RNF144B RNF149 RNF166 RNF20 RNF213 RNF216 RNF24 RNF44 RNF7 RNFT1 RNH1 RNPC3 RNPEP ROCK1 ROGDI RORA RP2 RPL10 RPL10A RPL11 RPL12 RPL13 RPL13A RPL14 RPL17 RPL18 RPL18A RPL19 RPL21 RPL22 RPL22L1 RPL23 RPL23A RPL24 RPL26 RPL27 RPL27A RPL28 RPL29 RPL3 RPL30 RPL31 RPL32 RPL34 RPL35 RPL35A RPL36 RPL36A RPL37 RPL37A RPL38 RPL39 RPL4 RPL41 RPL5 RPL6 RPL7 RPL9 RPLP0 RPLP1 RPLP2 RPN2 RPP21 RPS10 RPS11 RPS12 RPS13 RPS14 RPS15 RPS15A RPS18 RPS19 RPS2 RPS20 RPS21 RPS23 RPS24 RPS25 RPS26 RPS27 RPS27A RPS28 RPS29 RPS3 RPS3A RPS4Y1 RPS6 RPS6KA1 RPS6KA3 RPS6KA4 RPS6KA5 RPS7 RPS8 RPS9 RPUSD1 RRAS RRBP1 RSBN1 RSL24D1 RSRP1 RTF1 RTN3 RTN4 RUNX1 RXRA RYK S100A10 S100A11 S100A12 S100A4 S100A6 S100A8 S1PR1 S1PR4 SAMD3 SAMD9 SAMD9L SAMHD1 SAMSN1 SAR1B SARAF SASS6 SAT1 SAT2 SATB1 SBF2 SCAF11 SCFD1 SCIMP SCLT1 SCNM1 SDC1 SDCBP SDF2L1 SEC11A SEC11C SEC14L1 SEC23B SEC24A SEC24D SEC61A1 SEC61B SEC61G SECTM1 SEL1L SEL1L3 SELENOK SELENOS SELENOW SELL SELPLG SEM1 SEMA4A SEMA4D SENP6 SEPTIN7 SEPTIN9 SERINC1 SERINC3 SERINC5 SERP1 SERPINA1 SERPINB1 SERPINB6 SERPINB9 SERTAD2 SESN3 SETD2 SETX SF1 SF3B1 SFI1 SFPQ SFT2D2 SGK3 SGTB SH2B2 SH2B3 SH2D1A SH2D3C SH3BGRL SH3BGRL3 SH3BP1 SH3BP2 SH3KBP1 SHCBP1 SHFL SHISA5 SHKBP1 SHOC2 SHTN1 SIDT2 SIGIRR SIGLEC10 SIRAL1 SIRPB1 SIRT7 SIVA1 SKAP1 SKAP2 SKP1 SLA SLAMF7 SLC11A1 SLC12A9 SLC17A9 SLC1A4 SLC20A1 SLC24A4 SLC25A23 SLC25A24 SLC25A37 SLC25A4 SLC25A5 SLC25A6 SLC27A5 SLC2A3 SLC31A2 SLC33A1 SLC33A2 SLC35B1 SLC38A2 SLC39A10 SLC39A3 SLC39A7 SLC40A1 SLC44A1 SLC4A7 SLC50A1 SLC66A2 SLC6A6 SLC75A1 SLC7A5 SLC7A7 SLC8A1 SLC9A9 SLCO3A1 SLFN5 SLIRP SLK SLTM SLX9 SMAD2 SMAP1 SMAP2 SMARCA2 SMARCA5 SMARCB1 SMC2 SMC3 SMC4 SMC5 SMCHD1 SMCO4 SMG1 SMIM14 SMIM26 SMS SMU1 SMURF2 SNAP23 SNN SNRNP25 SNRPE SNRPF SNX10 SNX17 SNX18 SNX2 SNX25 SNX27 SNX29 SNX3 SNX30 SNX6 SOAT1 SOD1 SOD2 SON SORL1 SORT1 SOS2 SP110 SPAG9 SPART SPATA13 SPATS2 SPCS1 SPCS2 SPCS3 SPECC1 SPEN SPG11 SPI1 SPN SPNS1 SPOCK2 SPOPL SPSB3 SPTAN1 SQLE SQOR SQSTM1 SREK1IP1 SRGAP2 SRGN SRM SRP14 SRP54 SRP72 SRP9 SRPK2 SRPRA SRPRB SRRM1 SRRM2 SRSF1 SRSF11 SRSF2 SRSF3 SRSF5 SRSF6 SRSF7 SSB SSBP2 SSBP3 SSBP4 SSH2 SSR3 SSR4 SSU72 ST13 ST3GAL1 ST6GALNAC4 STAG2 STARD3 STAT3 STAT4 STAT5A STAT5B STAT6 STING1 STIP1 STK10 STK16 STK17A STK17B STK24 STK38 STK4 STMN1 STMN3 STMP1 STOM STOML2 STT3A STX10 STX11 STX16 STX4 STX7 STXBP2 STXBP3 SUB1 SULT1A1 SUMO2 SUN2 SURF4 SVBP SVIL SVIP SYF2 SYNCRIP SYNGR1 SYPL1 TAB1 TAB2 TACC1 TAF1D TAF7 TAGAP TAGLN2 TALDO1 TANK TAOK1 TAOK3 TASOR TAX1BP1 TBC1D1 TBC1D10C TBC1D2B TBC1D4 TBC1D5 TBC1D7 TBCA TBCB TBL1X TBL2 TBXAS1 TC2N TCEAL4 TCF3 TCF4 TCF7 TCF7L2 TCIRG1 TENT5A TENT5C TESC TESPA1 TET2 TEX9 TFEC TFRC TGFB1 TGFBI TGFBR2 TGOLN2 THAP12 THEM4 THEMIS THEMIS2 THOC2 THUMPD1 TIAL1 TIFA TIMCC TIMM17A TIMP1 TIMP2 TIPE2 TK1 TKT TLCD4 TLE1 TLE4 TLE5 TLN1 TLR1 TLR2 TLR4 TLR8 TMA7 TMBIM1 TMBIM4 TMBIM6 TMED10 TMED9 TMEM106C TMEM123 TMEM131L TMEM14A TMEM14C TMEM156 TMEM160 TMEM170B TMEM176A TMEM176B TMEM191B TMEM204 TMEM208 TMEM214 TMEM219 TMEM258 TMEM263 TMEM35B TMEM39A TMEM43 TMEM71 TMSB10 TMSB4X TNF TNFAIP2 TNFAIP8 TNFRSF10B TNFRSF13B TNFRSF13C TNFRSF14 TNFRSF17 TNFRSF1A TNFRSF1B TNFRSF25 TNFRSF4 TNFSF10 TNFSF12 TNFSF13 TNFSF13B TNRC18 TNRC6A TNRC6B TOB1 TOM1 TOMM20 TOMM6 TOMM7 TOR3A TP53INP1 TPD52 TPM1 TPM3 TPP1 TPT1 TRA2B TRAF3 TRAF3IP3 TRAF5 TRAM1 TRAM2 TRAPPC5 TRAT1 TREM1 TRIM22 TRIM38 TRIM44 TRIM8 TRIP12 TRIR TRPS1 TSC22D3 TSC22D4 TSEN15 TSHR TSLIG3A TSPAN13 TSPAN14 TSPAN32 TSPAN4 TSPO TSTD1 TTC14 TTC39C TTYH3 TUBA1A TUG1 TUT7 TWF2 TXN TXNDC11 TXNDC15 TXNDC5 TXNIP TYMP TYMS TYROBP UAP1 UBA5 UBA52 UBAC1 UBC UBE2B UBE2D1 UBE2D3 UBE2G1 UBE2J1 UBE2R2 UBE2S UBE2V1 UBE2W UBFD1 UBL3 UBL5 UBR2 UBR3 UBXN1 UBXN11 UFM1 UNC119 UNC93B1 UPF2 UPP1 UQCC2 UQCR11 UQCRB UQCRH URI1 USF2 USP12 USP15 USP25 USP3 USP32 USP33 USP34 UTRN VAMP2 VAMP3 VAMP8 VASP VAV3 VCAN VCL VCP VDR VEZF1 VIM VMP1 VNN2 VOPP1 VPS13C VPS26A VPS28 VPS29 VPS35 VPS4B VSIR VSTM1 WAC WAPL WAS WASF2 WASHC1 WASHC2A WASHC2C WASHC3 WASHC4 WBP1L WDFY2 WDR1 WDR11 WDR25 WDR5 WDR82 WHAMM WIPF1 WNK1 WSB1 WTAP WWC3 XAF1 XBP1 XPO1 XRN2 YIF1A YIPF2 YIPF4 YPEL2 YPEL3 YTHDC1 YTHDF3 YWHAB YWHAH YWHAZ YY1 ZAP70 ZBED11 ZBP1 ZBTB38 ZBTB44 ZBTB7A ZC3H4 ZC3H6 ZC3HAV1 ZDHHC20 ZDHHC7 ZEB2 ZFAND3 ZFAND5 ZFHX3 ZFP36 ZFP36L1 ZFP36L2 ZMIZ1 ZNF106 ZNF148 ZNF207 ZNF217 ZNF292 ZNF385A ZNF467 ZNF524 ZNF593 ZNF638 ZNF706 ZNF83 ZNRD2 ZYX
Column: pnas.2221007120.sd06.xlsx-Plasmablast-Unnamed_0
Caption: Dataset S06 (XLSX)  Click here for additional data file

Genes (1157): A1BG AAK1 ABCA5 ABCB1 ABHD17A ABI3 ACAP1 ACO2 ACTN4 ACTR2 ADA2 ADAMTS1 ADAP2 ADD3 ADGRE2 ADGRG1 ADISSP ADRB2 AGAP1 AGPAT2 AGPAT3 AHNAK AHR AIF1 AIMP1 AKAP13 AKNA AKR1A1 AKR1C3 AKT3 ALDH2 ALDH3B1 ALOX5 ALYREF ANKRD36B ANP32B ANPEP ANXA7 AP1S2 AP2S1 APAF1 APBA2 APLP2 APMAP APOBEC3A APOBEC3C APOBEC3G APP ARAP1 ARF5 ARGLU1 ARHGAP27 ARHGEF12 ARID3A ARL4C ARMH1 ARPC1B ARPC3 ARPC5 ARPC5L ARRB1 ARRB2 ARRDC1 ASAH1 ASAP1 ASGR1 ATG16L2 ATG3 ATG7 ATM ATOX1 ATP2A3 ATP2B1 ATP2B4 ATP5F1C ATP5F1E ATP5MC2 ATP5PO ATP6V0A1 ATP6V0B ATP6V0C ATP6V1B2 ATP8A1 AUTS2 AZIN1 B2M B3GAT1 BACH1 BASP1 BATF BCCIP BCL11B BCL2A1 BCL6 BCL9L BIN1 BLOC1S1 BLOC1S6 BLVRA BLVRB BMP2K BNIP3L BRI3 BRWD3 BSCL2 BST1 BTF3 BTF3L4 BTK BTN3A1 BTN3A2 C12orf75 C19orf38 C1orf162 C1orf21 C2CD3 C2CD5 C3AR1 C5AR1 C6orf62 C9orf72 CALHM6 CALM1 CALM2 CALML4 CALR CAMK2N1 CAMKK2 CAPG CAPRIN2 CARD11 CARD16 CBLB CCDC107 CCDC88A CCDC88C CCL4 CCL4L2 CCL5 CCND2 CCND3 CCNI CCNY CCR1 CCR2 CCR7 CD14 CD163 CD1D CD2 CD226 CD244 CD247 CD27 CD300E CD300LF CD302 CD320 CD33 CD36 CD3D CD3E CD3G CD4 CD40LG CD52 CD53 CD55 CD68 CD74 CD81 CD86 CD8A CD8B CD93 CD96 CD99 CDA CDC25B CDC42EP3 CDC42SE2 CDK13 CDK2AP1 CDV3 CEBPB CEBPD CEBPG CEP126 CEP290 CEP78 CES1 CFD CFP CHM CHMP7 CHP1 CHST12 CHST15 CIITA CIMAP1B CLCN7 CLEC12A CLEC2B CLEC2D CLEC4A CLEC4E CLEC7A CLIC3 CLK3 CLTA CMTM6 CNPY3 COTL1 COX4I1 COX6B1 CPNE8 CPPED1 CPVL CR1 CREB5 CREG1 CRTAP CRYBG3 CSF1R CSF2RA CSF2RB CSF3R CST3 CST7 CSTA CSTB CTBS CTNNA1 CTSA CTSB CTSH CTSL CTSS CTSW CTSZ CX3CR1 CXCL16 CYBB CYFIP1 CYFIP2 CYP1B1 CYP27A1 CYSLTR1 DAPP1 DCP2 DDX5 DEGS1 DENND2D DENND3 DENND5A DGKA DGKD DHRS4 DHRS7 DICER1 DIP2A DMXL2 DNAJB6 DNAJC1 DNPH1 DOCK5 DOCK8 DPYD DPYSL2 DRAP1 DRC9 DUSP1 DUSP2 DUSP6 DUT DYNLT1 DYRK2 E2F3 EAF2 EBP ECI1 EEF1A1 EEF1B2 EEF1G EEF2 EFHD2 EHBP1L1 EHD4 EIF1 EIF1AY EIF2S3 EIF3E EIF3H EIF3K EIF3L EIF4A1 EIF4A2 EIF4E2 EIF4EBP1 EIF4EBP3 EMILIN2 ENPP4 ENTPD1 EOMES EPB41L3 EPC1 EPS8L2 ERICH1 ETFB ETS1 ETS2 EVI2A EVI2B EVI5 EVL F13A1 F2R FAM110A FAM117A FAM120A FAM222B FAM32A FASLG FASTKD2 FBP1 FBXL3 FBXL5 FBXO32 FCER1G FCGR1A FCGR2A FCGRT FCHSD2 FCN1 FCRL6 FES FEZ2 FGD2 FGD4 FGFBP2 FGL2 FKBP1A FLNA FOS FPR1 FRMD4B FTH1 FTL FXYD5 FYB1 FYN GAA GAB3 GABARAP GABARAPL2 GADD45B GALNT10 GALNT11 GAPDH GAPT GAS7 GASK1B GBP5 GCA GCC2 GFI1 GIMAP7 GIMAP8 GIPC1 GLCCI1 GLIPR1 GLRX GNAI2 GNAQ GNAS GNB4 GNG10 GNG2 GNG5 GNLY GNPTAB GNS GOLPH3 GPBAR1 GPCPD1 GPM6B GPR174 GPR183 GPR65 GPR68 GPX4 GRAP2 GRINA GRK3 GRN GSN GSTO1 GSTP1 GZMA GZMB GZMH GZMK GZMM H1-10 H1-2 H2AX H3-3A HACD4 HADHB HAVCR2 HCK HCST HDLBP HEBP1 HEBP2 HERPUD1 HHEX HIF1A HIGD2A HIPK2 HIPK3 HIVEP3 HK3 HLA-A HLA-B HLA-C HLA-DMA HLA-DMB HLA-DPA1 HLA-DQA1 HLA-DQB1 HLA-DRA HLA-DRB1 HLA-E HLA-F HM13 HMGN2 HMOX1 HNMT HNRNPDL HOMER3 HOOK3 HOPX HPCAL1 HRH2 HSBP1 HSPA4 HSPH1 HVCN1 ICAM2 ID2 ID3 IER3 IFI30 IFI44L IFITM1 IFITM2 IFITM3 IFNAR1 IFNG IFNGR1 IFNGR2 IGSF6 IKZF3 IL10RB IL13RA1 IL17RA IL18 IL2RB IL2RG IL32 IL4R IL6R IL6ST IMPA2 IMPDH1 INPP4B INPP5D IP6K1 IRAK3 IRF1 IRF2BP2 IRF5 IRF8 IRS2 ISCA2 ITGA1 ITGA4 ITGAL ITGAX ITGB1 ITK ITM2A ITM2B ITPRID2 ITPRIPL2 JADE2 JAK1 JAK2 JAKMIP1 JAKMIP2 JAML JDP2 JPT1 KCNE3 KCNK6 KCNQ1 KCTD12 KDELR1 KDM1B KDM6B KIAA0319L KIAA0513 KIAA0930 KIF21A KIF2A KIF3A KIZ KLF2 KLF4 KLHL18 KLHL6 KLRC4 KLRD1 KLRF1 KLRG1 KLRK1 KYNU LACTB LAG3 LAIR2 LAMTOR1 LAMTOR2 LAMTOR3 LAP3 LAPTM5 LAT LAT2 LBH LCK LDHB LGALS1 LGALS2 LGALS3 LGALS9 LILRA1 LILRA2 LILRA5 LILRB2 LILRB3 LIMD2 LIME1 LIMS1 LIPA LITAF LLGL2 LMF2 LMO2 LPCAT2 LRP1 LRRC25 LRRK2 LSM10 LST1 LTA4H LTB LTBP4 LTBR LY86 LY96 LYAR LYL1 LYN LYPLA1 LYST LYZ MACROH2A1 MAFB MAL MAN2B1 MAP3K1 MAPKAPK3 MARCKS MARF1 MATK MBOAT7 MBP MCL1 MCOLN1 MCTP2 MDH2 ME2 MED13L MED15 MEF2A MEF2C MEFV MEGF9 METRNL METTL9 MFSD1 MFSD12 MGAT4A MGST1 MGST2 MICAL2 MICOS10 MIMS2 MIS18BP1 MLLT6 MLXIP MNAT1 MNDA MOB1A MOSPD2 MPEG1 MPP1 MRPL3 MS4A6A MS4A7 MSI2 MSRA MSRB1 MT-ATP6 MT-ATP8 MT-CO1 MT-CO2 MT-CO3 MT-CYB MT-ND1 MT-ND2 MT-ND3 MT-ND4 MT-ND4L MT-ND5 MT-ND6 MT1E MTIF3 MX2 MXRA7 MYBL1 MYC MYD88 MYL12A MYL12B MYLIP MYO6 MYOF NAAA NACA NADK NAGK NAIP NAMPT NANS NAP1L1 NAPRT NCALD NCAM1 NCF1 NCF2 NCF4 NCOA4 NCOR2 NCR3 NDUFB5 NDUFS5 NFAM1 NFATC2 NFATC3 NFE2L2 NFIC NFKBIZ NHERF1 NICOL1 NINJ1 NKG7 NLRP3 NME2 NOPCHAP1 NOSIP NOTCH2 NPC2 NPL NPRL2 NRG1 NRGN NSFL1C NUDT16 NUMB NUP214 NUP50 OAS1 OASL OAZ1 ODF2L OFD1 OGFRL1 OMA1 OPTN ORAI1 ORMDL3 OSBPL11 OSBPL5 OSCAR OSGEP P2RY13 PABPC1 PAFAH2 PAG1 PAK1 PAK2 PAPOLG PAPSS1 PARP12 PARP15 PARP8 PASK PATL2 PAXX PDK4 PECAM1 PELI1 PFDN5 PFKL PGD PGK1 PIBF1 PIK3AP1 PILRA PIP4P1 PITPNC1 PJA2 PKM PLAAT4 PLAC8 PLAUR PLBD1 PLCG1 PLEK PLEKHA1 PLEKHF1 PLEKHO1 PLIN3 PLP2 PLPBP PLSCR1 PLXDC2 PLXNB2 PLXNC1 POLD4 POLE4 POU2F2 PPP1R12A PPP2R2B PPP2R5C PPP3CC PPP4C PPT1 PRAM1 PRDM1 PRDX1 PRELID1 PRF1 PRKACA PRKACB PRKAR1A PRKCD PRKCH PRKD2 PRMT2 PRR13 PRR5 PRR5L PRSS23 PSAP PSMB4 PSME3IP1 PTAFR PTGDR PTGER2 PTPN18 PTPN22 PTPN4 PTPN7 PTPRC PTTG1IP PXK PXN PYCARD PYGL PYHIN1 PYROXD2 QKI QPCT RAB10 RAB11FIP1 RAB1B RAB24 RAB29 RAB31 RAB32 RAB33A RAB37 RAB9A RABGAP1 RAC1 RAC2 RACK1 RAD23B RALB RALGDS RAP1B RARA RASGRP1 RASSF2 RASSF3 RASSF4 RBM23 RBM28 RBM47 RBP7 RBPJ RCAN3 RCOR1 REEP3 RELT REV3L RFX1 RGS10 RGS18 RGS19 RGS2 RGS9 RHOG RHOQ RILPL2 RIN2 RIN3 RNASE6 RNASEH1 RNASEK RNASET2 RNF111 RNF130 RNF144B RNF213 RNGTT RNH1 ROGDI RORA RP2 RPL10 RPL11 RPL12 RPL15 RPL18 RPL18A RPL19 RPL22 RPL23 RPL24 RPL26 RPL27A RPL28 RPL29 RPL30 RPL32 RPL34 RPL36 RPL37A RPL39 RPL6 RPL8 RPL9 RPLP0 RPLP1 RPS11 RPS13 RPS18 RPS23 RPS24 RPS26 RPS29 RPS3A RPS4Y1 RPS5 RPS7 RPS8 RPS9 RRAS RRAS2 RTN3 RUNX3 RXRA RYBP S100A10 S100A11 S100A12 S100A6 S100A8 S100A9 S1PR1 S1PR5 SAMD3 SAMHD1 SARAF SAT1 SBK1 SCIMP SCML4 SCO2 SCP2 SCPEP1 SCRN2 SDCBP SEC11A SEC63 SECTM1 SEM1 SEMA4A SEPTIN7 SERINC5 SERP1 SERPINA1 SERPINB1 SERTAD2 SESTD1 SGK1 SGTB SH2B3 SH2D1A SH3BGRL SHKBP1 SHTN1 SIDT1 SIGLEC10 SIRPB1 SKAP1 SKAP2 SKIL SLAMF6 SLAMF7 SLC11A1 SLC12A6 SLC12A9 SLC15A3 SLC16A3 SLC24A4 SLC25A11 SLC25A3 SLC25A37 SLC25A4 SLC25A5 SLC25A6 SLC2A6 SLC35A1 SLC38A1 SLC40A1 SLC43A2 SLC7A7 SLC8A1 SLFN12 SLFN12L SLFN5 SLIRP SMAD7 SMAP1 SMARCD2 SMCO4 SMDT1 SMIM10L1 SMIM20 SMNDC1 SMS SMYD3 SNAP23 SNN SNX10 SNX18 SNX27 SOD2 SOX4 SPART SPCS2 SPEN SPG21 SPI1 SPINT2 SPN SPON2 SPTLC2 SRA1 SRGAP2 SSBP3 SSBP4 ST6GALNAC6 STAB1 STAM STARD4 STARD7 STAT2 STAT4 STK4 STX10 STX12 STX6 STX7 STXBP2 SULT1A1 SUMO3 SUN2 SUPV3L1 SURF1 SUSD3 SYK SYNE1 SYNE2 SYNGR2 SYTL1 SYTL2 TACC3 TALDO1 TBC1D1 TBC1D10C TBC1D19 TBC1D4 TBC1D9 TBCC TBX21 TBXAS1 TC2N TCF4 TET2 TFDP2 TFEC TGFBI TGFBR3 THEMIS THEMIS2 TIAM1 TIMM10 TIMP1 TIMP2 TIPE2 TKT TLE3 TLR1 TLR2 TLR4 TLR8 TMC8 TMEM106B TMEM123 TMEM14C TMEM154 TMEM167A TMEM170B TMEM176A TMEM176B TMEM179B TMEM219 TMEM68 TMSB10 TMT1A TNFAIP2 TNFAIP8 TNFRSF1B TNFRSF25 TNFRSF4 TNFSF10 TNFSF13 TNFSF13B TNFSF14 TNRC6C TOM1 TPCN1 TPD52 TPP1 TPST2 TPT1 TRAPPC5 TREM1 TRIP12 TRMT1 TSEN54 TSG101 TSPAN2 TSPAN4 TSPO TTC16 TTC38 TTYH3 TUBA1A TUBGCP2 TXNDC17 TYMP TYROBP UBA3 UBA52 UBC UBE2E2 UBXN1 UNC119 UNC93B1 UNG USP10 USP15 USP28 USP3 VAMP2 VAMP3 VAMP8 VCAN VIM VMA21 VMP1 VPS35 VSIR VSTM1 WARS1 WBP11 WDTC1 WWOX XAF1 XCL1 XCL2 XRN2 YBX1 YBX3 YIF1A YWHAB YWHAE YWHAH ZAP70 ZBTB20 ZBTB38 ZBTB7B ZC3H7A ZC3H8 ZDHHC7 ZFAND5 ZFHX3 ZFYVE16 ZMAT2 ZNF106 ZNF224 ZNF385A ZNF444 ZNF467 ZNF524 ZNF683 ZNF706 ZNF827 ZNF845 ZRANB2 ZSWIM6
Column: pnas.2221007120.sd06.xlsx-terminal_effector_CD8-Unnamed_0
Caption: Dataset S06 (XLSX)  Click here for additional data file

Paper: PMC10293805 (part 23 of 24)
